Source: Rummagene, which extracts columns of genes from supplementary tables. Genes are given as human symbols even where the study used another organism, and not in the table's order.

Genes (9): C1QBP, DYNLRB2, ENSA, GOT2, HNRNPAB, HNRNPD, LTV1, NELFB, RBM39
Column: v1.xml-TABLE_1-Gene

Genes (151): ACO2, ADD3, ALDH2, ANXA13, ARFIP1, ATP6V1G1, C1QBP, CA13, CALR, CALU, CDV3, CHMP3, CLTB, COL6A6, COPE, CS, CTSD, CUL4A, DCTN2, DDI2, DDX3X, DDX46, DHX9, DPP8, DYNLRB2, ECHS1, EEF1A2, EIF2S2, EIF3F, EIF3G, EIF5A, ENOPH1, ENSA, ERP29, ETFA, ETFB, FAU, FBLIM1, GAA, GANAB, GLB1, GNPDA1, GOT2, H3C1, H4C1, HNRNPA1, HNRNPAB, HNRNPD, HNRNPDL, HSP90B1, HSPA5, HSPA9, HSPD1, HSPE1, HYOU1, IDH2, IGF2BP1, IL31, ILF2, IMPA2, JPT1, LTV1, MAD2L1, MARCKSL1, MPHOSPH10, MTHFD1, MTTP, MYDGF, NAA10, NAPRT, NEDD8, NELFB, NES, NID1, NPM1, NUCLEOLIN, NUP155, OSBP, P4HB, PDIA4, PPM1F, PPP2CA, PRKCSH, PSAP, PSMB1, PSME2, RABEP1, RBM39, RBP1, RBP4, RCN2, REXO2, RPL10A, RPL12, RPL17, RPL18A, RPL19, RPL22, RPL23, RPL26, RPL28, RPL3, RPL35A, RPL4, RPL6, RPL8, RPS10, RPS11, RPS13, RPS14, RPS16, RPS17, RPS18, RPS19, RPS2, RPS20, RPS25, RPS26, RPS28, RPS3, RPS3A, RPS5, RPS6, RPS8, RPS9, RPSA, SASH3, SERBP1, SERPINH1, SPATS2L, SPG11, SPTAN1, SRSF7, STAU1, SYNCRIP, TAGLN2, TATDN1, TF, TRAFD1, TRAPPC3, TRNT1, TSN, TUFM, TXNDC12, TXNDC5, VIM, VPS4B, YBX1, YBX3, ZNF428, ZNF518B
Column: jvi.01266-26-s0003.xlsx-Table_S1-Unnamed_1

Genes (8): CD81, DYNLRB1, DYNLRB2, GAPDH, HNRNPAB, HNRNPDL, PI4KA, RBM39
Column: jvi.01266-26-s0009.docx-0-Target

Paper: PMC13776697
